Paper: PMC10739719
Source: Rummagene, which extracts columns of genes from supplementary tables. Genes are given as human symbols even where the study used another organism, and not in the table's order.

Column: 41598_2023_48446_MOESM2_ESM.docx-1-Name
Caption: Rats knee joints tissues were homogenised and lysed with TRIzol reagent (Cat. No. **1**)  Supplementary Tables
Genes (39): CXCL8, PCLAF, C1QC, CXCL6, CEP55, SOX8, C11orf96, MMP9, PTX3, TK1, ACAN, HSD11B1, FOXM1, SPON1, CXCL5, CAP2, PSAT1, TREM1, SERPINE1, PLA2G2A, PHGDH, CRIP1, RASD1, RNASE1, LYZ, STC1, TPSAB1, CSPG4, PPBP, CPA3, UBE2C, DKK1, APOE, F2R, PODXL, HLA-DRA, POSTN, CRIP2, LBP

Column: 41598_2023_48446_MOESM2_ESM.docx-2-Name
Caption: Rats knee joints tissues were homogenised and lysed with TRIzol reagent (Cat. No. **1**)  Supplementary Tables
Genes (29): ADAMTS14, ADGRL4, CEMIP, CFD, SPON2, TSPAN7, PITPNM3, PLEKHG4, HBB, SPARCL1, CD34, ADGRL2, ADAM12, PLA2G2A, HOXB2, COL6A3, GRM7, SGK2, VEGFA, ABCC9, CSN1S1, RGS5, POSTN, MRI1, VWF, DEFA3, MRPS27, NOL4, S100A8
